Gene lists read by software from the paper's tables and supplementary files (Rummagene). Names were converted to human gene symbols, whatever the organism studied; row order is not kept.

Genes (11): CAT, CCL2, HK2, IL10, IL4, IL6, LDHA, NQO1, PKM, VEGFA, XBP1
Column: ADVS-12-2502293-s001.docx-1-

Paper: PMC12245111
